Paper: PMC11632843
Gene lists read by software from the paper's tables and supplementary files (Rummagene). Names were converted to human gene symbols, whatever the organism studied; row order is not kept.

Column: LIO2-9-e70040.nxml-TABLE_2-Gene_symbol
Genes (46): ACAA2, AK4, AMER1, AWAT1, C19orf12, C2CD3, CCAR2, CIAPIN1, CYB561D1, DBF4B, FAM222B, FMOD, GPX7, HAAO, HIF1A, HIF1AN, HTRA1, MCM2, MDM4, NCSTN, NDRG3, NSFL1C, PAX5, PDGFB, PDZD2, PEX5, PPP1R13B, PRKCE, PRR9, RIGI, RSBN1, SATB2, SGMS1, SPARC, STK40, SYDE2, TAL1, TESK2, TMEM43, TMPRSS11F, TRAM2, UBA1, UCN2, VPS26B, WDR5, ZNF74

Column: LIO2-9-e70040-s001.pdf-0-Gene_Symbol
Genes (36): AAR2, ABT1, AHNAK, ARHGAP28, BRD9, CMTR1, COP1, CREBBP, CYB561A3, DDX19B, FBL, FRZB, FYCO1, IL10RB, INPP5A, KBTBD7, KLF13, MUC16, NELFE, NPY1R, NUP85, PDPN, PIH1D1, RRP7A, RUBCN, SGSM1, SMC1A, SNX21, SOX6, TRIM45, TSLIG3C, WASF2, ZBTB40, ZNF34, ZNF394, ZSCAN25

Column: LIO2-9-e70040-s001.pdf-1-AL360181_2
Genes (45): ANKRD39, ARFGAP2, ARL4C, ASXL3, BAZ2A, BMP2, BRD3, CBX2, CNNM2, CTDSP2, DNAJC9, EMB, HTT, IGF1R, IGF2R, IGSF8, KANSL2, KAT14, KDM5A, KIF13A, LMAN2L, LRRC37B, MBP, METTL13, NEB, NOP53, NOP9, PCSK2, PDCD7, PIK3C2B, PM20D2, POLDIP3, PPP1R3D, PRKRIP1, PTCH1, RAD54L2, RIOX1, RNPEP, SALL2, SELENOW, SFSWAP, SLC43A1, SUFU, TUBGCP2, USF1

Column: LIO2-9-e70040-s001.pdf-2-TTLL11
Genes (41): AADAC, AGFG2, ATP6V0A1, BCKDHB, C8orf58, CCDC154, CKAP4, CNTN2, DHRS13, DHX8, DYNC1H1, EDC4, EDN1, EP400, FREM2, H6PD, HECTD4, IBA57, JAG1, KLC1, MADD, MED24, MTMR3, NAGPA, PAN2, PDK2, PLD2, PRMT7, RPL18, RPS4X, RRP8, SLC35F6, SLITRK2, SNRNP200, SORCS1, STIM1, STRIP1, SUN1, UBTF, WWP2, ZFYVE26

Column: LIO2-9-e70040-s001.pdf-3-EXOSC6
Genes (40): AFAP1L2, ANKRD18A, ATXN1L, B3GALT4, C22orf39, COA8, CYP2U1, DDX51, EP300, EXOSC2, FRMD4A, GPATCH1, HAUS4, HAUS7, KDM3B, KDM5C, MORC2, MRM2, MSL2, NGDN, NLRC5, NOB1, NUDCD3, PCSK7, PIM3, QSOX2, RALGAPA2, REEP1, RPS15A, SMAD3, SNX19, SPRY2, TBCC, THAP11, TMEM43, UNC13B, VPS11, YTHDF1, ZBTB39, ZNF263

Column: LIO2-9-e70040-s001.pdf-4-CYB5RL
Genes (43): ADIRF, AMFR, ANKRD27, BCS1L, CAB39L, CADM3, CLCA4, DDX39B, DHPS, FOXO3B, GNL3L, IFT172, IKBKB, IMP3, KDM2A, KIAA1671, KIAA1958, KLHL11, MAML3, MDN1, MED29, MYO18A, NFATC2IP, OVCH2, PCIF1, PHF8, PLA2G6, PLP1, PPP2R5A, RSRP1, RUNX1, SGPP1, TAF4, TBC1D12, TCF7L1, THOC5, TMEM18, TRIM25, UBE2O, VAMP2, WDFY3, WLS, ZNF440

Column: LIO2-9-e70040-s001.pdf-5-EFTUD2
Genes (43): ABCA1, ABCB10, ALDH3A2, ASMTL, B4GALNT4, C6orf141, CNNM3, EHMT1, EOLA1, FAM131A, GMEB2, HERC2, KHNYN, KICS2, LEPR, LIMD1, LMF1, MCM3AP, NIPA1, NLRP1, NUP214, NYNRIN, PODXL2, PRKD2, RELA, RERE, RNF10, SENP2, SLC25A29, SLC37A1, SLC41A3, SLC48A1, SOCS7, SPG7, SPSB3, SUPT6H, SYDE2, TAP1, UBE2I, ZNF251, ZNF619, ZNF862, ZW10

Column: LIO2-9-e70040-s001.pdf-6-LRRC47
Genes (40): ABCF3, ARHGAP23, ATP2B4, ATXN7L3B, BBS2, BIN3, BRPF3, CABIN1, CDK11A, CHD4, COG8, DHX30, DHX34, DHX37, FBXO21, HLA-F, HNRNPA0, HNRNPM, HRH2, IST1, LAMA3, MAML1, MTMR14, NAAA, PCDHGA11, PGM1, PRRC2B, PSMG1, SETD6, SF3B2, SFI1, SLC2A8, SON, SZT2, TRRAP, TSPAN14, VPS33B, WDR4, ZNF142, ZNF703

Column: LIO2-9-e70040-s001.pdf-7-KIAA0319L
Genes (45): ACTR5, AIF1L, AMBRA1, ASAH1, ATP11A, C20orf204, C9orf78, COL28A1, COQ8A, EEPD1, EIF3G, FAM89A, FMO5, GPATCH3, INPP5K, JARID2, KAT7, LSM2, MAPKBP1, METTL23, MMS19, MPHOSPH8, MYCBP2, NAB1, NRXN2, PARP6, PIK3R4, PRPF6, PYGO2, SEMA3F, SEMA4D, SLC6A2, SLCO4A1, SORBS1, STOX2, TERF2IP, TJP2, TMEM185A, TMEM201, TULP4, TYW2, WIPF2, ZNF212, ZNF516, ZXDC

Column: LIO2-9-e70040-s001.pdf-8-SUV39H1
Genes (42): ACSS1, ANAPC2, ANKRD11, ATXN2L, BRPF1, C14orf132, CARD19, CASP2, CDIPT, CDK8, COBL, COL21A1, CRKL, CSRP2, CTU1, DBF4B, DEF8, DPF2, EDA, ERC1, FRAT2, GUSB, HLA-E, HSD17B1, INTS3, ISY1, KAT2A, MAMDC2, NELFA, REXO1, SLC6A16, SNTB1, SPOUT1, SSU72, STMN3, TMEM50B, TRAK1, TTYH3, VPS51, XAB2, ZNF213, ZNF672

Column: LIO2-9-e70040-s001.pdf-9-STAG3L1
Genes (44): AADACL2, ABCF1, ADAMTSL3, AGO2, AKR1C1, AOPEP, APOD, ARHGEF10L, B4GAT1, BCR, CHD8, CNST, COMMD5, DIDO1, EEFSEC, ELAC2, ENPP2, EZH1, GCN1, GPAT4, IMMP2L, IRF2BP2, KLHL26, LTA4H, MAN2A2, MCM3, MOAP1, OGFOD3, PEX5, PFN2, PRMT9, RBM22, RBSN, RNF220, SLC22A5, SLC8B1, SMIM5, SRSF5, TBC1D25, TCTN2, TSPAN3, USP21, VSIG10, ZNF827

Column: LIO2-9-e70040-s001.pdf-10-SIAE
Genes (43): ADGRE5, AKAP6, ARSG, ATG16L1, CERT1, CLCN2, CLTCL1, CSNK2B, DHX16, EHD3, EHMT2, FLYWCH2, GIGYF2, GRIK3, GUK1, HERC1, INO80, INTS5, LAMTOR4, LGR6, LMAN1, MAP3K4, MED12, MPRIP, MRPL20, NDUFAF3, PIP4K2B, PRICKLE2, PRKN, SAP30BP, TAF3, TERF2, TRIM21, TWNK, UBOX5, ULK1, URGCP, USP19, XKR4, ZC3H4, ZNF343, ZNF574, ZNF717

Column: LIO2-9-e70040-s001.pdf-11-PPP2R1A
Genes (40): AFG2A, ALS2CL, ANKMY1, ATP1B2, BAG5, BCL3, CDS2, CNBP, ELP1, FAM220A, FBXL14, HDAC4, ID1, IFT122, LAS1L, LIMK1, LMBR1L, MAST3, MTHFR, NOM1, NRXN3, P2RY11, PAPSS2, POM121, PSMB9, PTCH2, PTPN21, RAD52, RAD9A, RASSF5, RSBN1L, SMAD6, STYXL1, TANGO6, TCEANC2, TEC, TNIK, ZCCHC2, ZNF324B, ZNRF1

Column: LIO2-9-e70040-s001.pdf-12-CPM
Genes (44): AATF, ACTA2, AKAP8, ANKZF1, AXIN1, B3GNT9, BCOR, BEND6, CEP72, CLDN11, COQ8B, DHX38, DOK4, EFCC1, EIF2B1, EPN2, FAM193A, FAM228B, FHIP1B, GLI1, HOPX, INTS15, KTI12, MCOLN3, NFASC, PFAS, PGAP4, PUM1, RNF135, SEMA4F, SEMA6C, SIN3A, SKI, SMG6, SNRNP70, SPATC1L, SSR3, SUGCT, TECPR2, TFIP11, TMEM268, TRIM4, UBE3B, USP20

Column: LIO2-9-e70040-s001.pdf-13-SPARC
Genes (45): AGAP1, ANKS1A, C2orf42, CBFA2T2, CSNK1E, DIP2A, DIS3L2, EPG5, EPS15L1, FARS2, FOXO1, FSCN1, GRK2, ING4, LHFPL2, LPCAT4, MAGI3, METTL25B, MICAL3, MPND, MTA2, MYO18A, NISCH, NSUN4, OLFM1, PAX1, PCNT, POLR2J, POMGNT2, PRKX, PROSER1, PTPN5, RALGAPB, RAPGEF4, RNPS1, SPEN, SRGAP2, TADA1, TEP1, TOR3A, TRAF7, TRAPPC9, VPS39, ZNF395, ZNF592

Column: LIO2-9-e70040-s001.pdf-14-RPRD2
Genes (43): ARHGAP10, BBS5, C2CD2L, CD2BP2, CDKN2D, CHP2, CORO2A, DNHD1, DNPEP, EIF2B5, ENTREP2, EVA1C, FAAH, FBRSL1, FBXO8, FOXO4, GATA3, HABP4, INTS14, ITGA3, KAT8, KCTD5, L1CAM, LTC4S, MBD1, MSTO1, NLE1, NPNT, NUDC, NUP133, PNRC1, POLR1H, POU6F1, PRDM11, RAD1, RALBP1, SNED1, STIM2, TBL3, TGFBRAP1, TIPE3, TMCO6, ZNF775

Column: LIO2-9-e70040-s001.pdf-15-PES1
Genes (45): ACSF3, BMP4, C14orf93, CAND2, CARS2, CDC34, DAZAP1, DONSON, DVL1, FBXO10, GGT7, GLCE, IRF2BPL, KNOP1, L3MBTL2, LRRC24, MAGED1, MIA2, MINAR1, MYLIP, N4BP3, NAPRT, NKAP, NOA1, NSD1, NUMA1, ORAI1, OTUD1, P4HA2, PAM16, PARD3B, PCF11, PPP1R13B, PPT2, RBM15, RMC1, SBSPON, SLC26A11, SYNE2, TANGO2, THAP3, TOB2, TRIM11, TTC5, ZNF169

Column: LIO2-9-e70040-s001.pdf-16-TCF19
Genes (44): APOL3, ARHGEF28, BECN1, BST2, BTBD3, C1QTNF6, CCDC59, CD40, CDK9, CIRBP, CRIP1, DCAF15, DMAP1, EXOC2, FBXO7, FTSJ3, HERPUD2, HSF1, IL20RB, IL6R, IP6K1, KCTD13, KDM2B, LRRC3, MACIR, MAN2B2, MMP19, MYRIP, NPTXR, PGAP3, PLEKHM1, PPIB, RIPK3, RUNX2, SAFB, SH3BP2, SH3PXD2B, SRL, SSBP3, TCAIM, TMEM8B, TRIM35, TRIM65, ZBED4

Column: LIO2-9-e70040-s001.pdf-17-ATXN7
Genes (44): AFG2B, AMMECR1L, ARMC7, C1orf226, CACNA2D2, CCDC88C, CYP4F12, CYTH3, DENND4C, DIS3L, DNM2, EIF3D, ETNK2, EXOSC10, FLYWCH1, FXR2, HPS6, ING5, ITPRID2, LINGO1, LIPN, NCOA3, NTRK3, PANK2, PLOD2, PPM1D, PRNP, RBM23, RGS12, RPA1, SLC25A27, SMG1, SMYD5, TANC1, TNFAIP6, TOP6BL, TRMT61A, TRMT9B, TRNP1, UBXN1, WDR25, XPO6, XPO7, ZDHHC7

Column: LIO2-9-e70040-s001.pdf-18-FOXK1
Genes (41): ACBD4, ADNP2, ALPK1, BORCS6, BRF1, CARS1, CCDC22, CDK11B, CDKN2AIP, CROCC, CTNNA1, DDX23, DDX56, DNAAF5, DNAJB2, DUSP22, FBXO3, GAK, GALK2, H2AC20, HDAC5, KIF1A, MAP1LC3A, MGLL, MKRN1, MLLT6, NBPF10, NUBP2, NUP98, PRKAG2, PWWP2A, RBBP5, RET, RPL17, SF3A1, SMARCD1, SYNDIG1, TSC22D1, TTYH2, UBN1, ZC3H18

Column: LIO2-9-e70040-s001.pdf-19-CASC3
Genes (41): ADCY9, ATP8B1, CISD3, CRABP2, DHODH, DNAJC27, DOCK9, FAM222A, FCSK, FOXK2, HAAO, HLA-B, HTRA2, HUWE1, ITPR3, KANSL1L, MEPCE, METTL16, METTL3, MEX3C, MPZL1, MVB12A, NCOA2, P4HA1, PCNX2, PLEKHH3, POLG, PTK2B, PTPN13, RAB35, SIK2, SLC8A1, SMURF1, SOX17, SPPL3, TEPSIN, WDR82, YTHDF2, YY1AP1, ZNF74, ZXDA

Column: LIO2-9-e70040-s001.pdf-20-FAM117A
Genes (44): ABCB9, ALKBH1, B4GALT1, CHTF8, CRAMP1, CREB3L1, DELE1, DLG5, DMTN, DYNLL2, ENTREP3, EXOC3, FAM229A, FN3KRP, GBP2, GPNMB, HIF3A, IMP4, INO80E, KLF5, KSR1, MYD88, N4BP2L1, NPRL2, NSMCE4A, PCDHGB7, PLAUR, POGZ, PRKRA, RAI2, RALY, SARM1, SEC14L5, SLITRK6, TBC1D17, TIAM2, TMPRSS5, TNRC6C, TPPP, TRIM28, TRPM4, VPS37C, ZFAND2B, ZNF304

Column: LIO2-9-e70040-s001.pdf-21-ABCA2
Genes (43): ANAPC5, ANXA11, ARHGAP17, ARRB1, ATXN3, C1orf174, CDK13, CDK5RAP1, CLP1, COL16A1, CRIM1, CTPS2, CWC25, CYFIP1, EFHC2, EOLA2, EXOC6B, FBXL15, GFOD2, GGNBP2, GRWD1, HEXIM1, HLA-A, ID3, KMT2C, MECP2, MMP28, NOL12, PLEKHG4B, RAF1, RANBP3, SASH1, SEC31B, SLC6A9, STAT5B, THRA, TOPORS, TRADD, VMA22, YY1, ZNF707, ZNRF3, ZSWIM5

Column: LIO2-9-e70040-s001.pdf-22-SMARCC2
Genes (40): AAMP, ABCD4, ADCK2, AFMID, ARID4B, C20orf203, CAPN10, CENPB, CEP152, CLPB, CPSF4, CSTPP1, CUL4A, DAAM2, GFRA2, HLA-C, KIAA1217, KLF9, KMT2D, MED20, MVB12B, NDRG3, NRXN1, NUP205, PAPLN, PHKG1, PIGG, PRR14, QRICH1, SBF1, SCARB1, SLC38A5, SLC6A6, SPTAN1, STRN4, SURF4, TAPBP, TMCO4, TRMT1, ZNF839

Column: LIO2-9-e70040-s001.pdf-23-ARHGAP27
Genes (42): APRT, ATXN1, BTN3A2, CBX6, CBX7, CTC1, CTDSPL, CYP4B1, EEF1D, EIF3F, FRY, GIMAP7, GPRASP3, INKA2, LSS, LYL1, MED13L, METTL17, MTA1, MTCH1, NEURL4, NFE2L1, NRF1, PHRF1, PLCB3, PRDM15, RALGAPA1, RPL19, RSBN1, SCLY, SLC26A5, SLC44A2, SNRPA1, TAF4B, TEAD4, TUBGCP6, VPS13D, WDFY2, ZFAND4, ZFYVE21, ZNF274, ZSCAN18

Column: LIO2-9-e70040-s001.pdf-24-TBC1D13
Genes (40): ADCY1, ALG1, ANKRD13C, ARHGAP33, ASB6, ATXN7L1, B3GALT6, CCDC126, CDAN1, CDCA4, CLSTN2, EXD2, EYA2, KIF26B, KPLCE, LIME1, LLGL1, LRP5, MCM7, MFAP2, MGAT3, MINDY1, MT1E, PIGM, PLLP, PLPP4, RBM33, RNF40, SH2B2, SLC27A5, SMARCAL1, SMPD4, TAB1, TFAP4, TMEM132C, TPCN2, TRIR, WHAMM, XPC, ZNF845

Column: LIO2-9-e70040-s001.pdf-25-CMTM3
Genes (44): ABTB1, ADD1, ADGRF4, ANKRD16, ANKRD52, APBA1, ATOH8, CSF1, CWF19L1, DOT1L, GLI4, GNA11, GPBP1L1, HDAC6, HIP1, IRF2BP1, JAG2, KANK4, KCNC4, KIAA0586, LOXL1, MCF2L, MIEF2, MLLT1, NOTCH3, OGG1, OSBPL6, PARP12, PCCA, PPP1R35, PPP2R2D, PRDX4, PVR, RNF216, RPL13, RPTOR, SLC25A28, TBC1D2, TDRD10, TMPPE, TSC2, TTC19, USP32, ZNF345

Column: LIO2-9-e70040-s001.pdf-26-KLHL36
Genes (39): AMIGO2, ATP1A2, C1orf21, CIAO1, CNOT11, CSTF1, DNTTIP1, FBXL12, FKBP11, GCC1, GFOD1, GRHPR, HEATR5B, IFRD2, INTS7, KCNK3, KIF1C, KRT78, LSM14B, MEST, NRBP2, PCYOX1L, PHF2, PKIA, PPCDC, PPP6R2, RFT1, RPL37, RTL5, SLC12A6, SUSD6, SYNE1, SZRD1, TMEM109, USP54, VPS28, WIZ, ZFP41, ZNF266

Column: LIO2-9-e70040-s001.pdf-27-MIR3936HG
Genes (44): ABCB7, ADCY3, AKAP8L, ALDH3A1, APLNR, ASAP2, ASXL2, ATP13A1, CADM4, CCBE1, CCDC3, CCNT1, CDHR1, CHKA, CTSF, DDX27, DNAJC7, DYRK1A, EXPH5, GAPVD1, GPD2, HOMER3, HYAL1, IKZF2, ITGB4, MASTL, MID2, MMP23B, MOV10, MPPE1, MUTYH, NR1H2, PACSIN2, PEF1, PLEKHM2, PNPLA1, PRPF8, RPSA, SEC13, SSRP1, TRAPPC2L, UNKL, XYLT1, ZNF354B

Column: LIO2-9-e70040-s001.pdf-28-PALLD
Genes (41): AKT2, ANKFY1, ARHGAP26, ARVCF, ATG4B, BRAT1, C8orf82, CALU, CLASP2, CPEB3, CTBP1, DSTYK, EDC3, EIF4ENIF1, GJC2, ILF3, INHBA, LARGE1, LRCH1, LTBP4, MMP23B, MOB3B, MPP7, MRI1, NEIL1, NOD1, OTULIN, POLR2A, PTK7, PYGM, RADIL, RASA4B, RASGEF1A, RGS6, RPS3, SAP30L, SLC22A3, SMU1, TMEM131, TMEM205, TNFRSF1A

Column: LIO2-9-e70040-s001.pdf-29-VCAN
Genes (41): AGO1, CAV1, CDC42EP2, COL3A1, COX19, DNAJC17, ECEL1, EFCAB14, ESYT2, FANCF, FDX1, FZD1, GEMIN4, GIMAP1, GLCCI1, INPP5E, IRAK2, KLHL20, KMT2B, LCE2C, LGR4, LRWD1, MAP3K3, MAP3K5, MEF2D, MYBBP1A, NFE2L2, PARP1, PIEZO1, POLR2H, PPOX, SENP3, SIRT2, SOBP, STK35, STX16, SYNE3, THBD, WBP2, ZNF184, ZNF778

Column: LIO2-9-e70040-s001.pdf-30-SIRT3
Genes (40): ADISSP, AGAP6, ARID1B, BAG2, BTBD2, C2CD4B, CDC42BPB, CES4A, CNPY3, CRIP2, DHX33, ESPN, FAF1, FUCA1, H3-3B, ICAM2, ID2, ID4, KDM4C, LANCL1, MAN1C1, MIF4GD, NACC2, NOC4L, NOP14, NUP107, POLR3E, PSMD4, RGS11, RXRA, SCN7A, SOX8, TBCD, TOR1B, TRIM13, UBQLN4, USHBP1, VWCE, ZIC1, ZNF579

Column: LIO2-9-e70040-s001.pdf-31-ARMC9
Genes (42): ANKRA2, AP5Z1, CCDC107, CCDC134, CEP68, CHMP6, CLMN, CNTNAP1, CPNE2, CTHRC1, FLOT2, FN3K, GIGYF1, GRB2, GSTM5, GTPBP3, IPMK, MCF2L2, MLEC, MOSPD3, OAS3, P4HTM, POGK, PSMG4, RASEF, RECQL5, RPS19, SLC27A3, STAT5A, TKFC, TMEM101, TMEM154, TNFRSF14, TNPO3, TNXB, TOP3A, TSC1, TSKU, USP7, WRNIP1, YJU2B, ZNF273

Column: LIO2-9-e70040-s001.pdf-32-HMCES
Genes (37): ACE, AFF1, ARHGAP22, CARD10, CCHCR1, CTDP1, CYTH1, DDX18, DNAJC6, GRIN2D, HEXD, INTU, ITGA9, KLHDC4, LGALS1, MYH10, NAXD, OAZ2, PABPC4, PLD1, PYCR1, RCE1, REC8, RMND5A, RNF141, RNF169, RPL3, RXRB, SOD3, STOML1, SULF1, TAF7, TCFL5, TMEM231, TMEM94, TSPAN13, UCKL1

Column: LIO2-9-e70040-s001.pdf-33-RAMP3
Genes (42): ALDH1L2, BRD7, BTBD6, CAMLG, CMIP, COL5A1, CPAMD8, DIPK2B, FZR1, GARRE1, H4C2, HDLBP, HELZ2, IGDCC4, INTS2, KAT6A, KLF8, L3MBTL1, MAPT, MFGE8, MTA3, NETO1, NMNAT2, NTN4, PABPC1L, PANK4, PLEKHA6, PRPF38A, RAB3D, RBPMS2, RMND5B, RPAP1, RPLP0, SMARCA4, SOX13, SPRY4, TBL1X, TMEM160, TNIP2, VSIR, ZNF653, ZNF800

Column: LIO2-9-e70040-s001.pdf-34-SRCAP
Genes (43): ABHD17A, AMPD3, ARHGEF12, BRF2, C1orf115, COL1A1, CP, DENND3, DOCK6, E2F6, ELL, ESS2, FAM110D, FAP, FBXO31, FGFR3, FRS3, GALNT16, GATAD2B, GMEB1, GSE1, KYAT1, LSG1, MFNG, MTG1, NCAPH2, NPDC1, PARD3, PHYHIP, PI4KB, PITPNM3, PRR12, R3HDM2, RBM14, RNF114, RTTN, SETD1B, SLC38A10, SPRED1, SRRM2, TMEM150A, TUB, WDR59

Column: LIO2-9-e70040-s001.pdf-35-MCU
Genes (39): ADAMTS12, BRAP, C2CD3, CBFA2T3, CDH24, CDK5RAP3, CEP104, CEP128, CGN, CRCP, DCAKD, DNAJC14, DRC4, ETV7, F10, GADD45A, GPR146, GRIP1, IFT43, INTS1, KRT15, MCMBP, MICAL1, NEURL1B, NFKB1, OVOL2, POLR3H, PRRT2, RETREG3, RNF103, RPP14, SPRYD3, ST3GAL6, TMEM175, TRERF1, TYSND1, VWA1, ZMIZ2, ZNF48

Column: LIO2-9-e70040-s001.pdf-36-FBXW7
Genes (43): ABHD17B, ADRA2A, APBA2, APBB3, CAMK1, CAMTA2, CCND3, CD81, CDON, CEP164, COL5A2, CRTC2, CTNNBL1, DDX49, DGKI, DIPK1B, ERCC3, FHAD1, GAS6, INTS11, ISG20, ITGA7, KBTBD11, MCM9, MOB2, NDST1, NGRN, PDGFB, PLCD3, PPM1F, PSMB8, PTDSS2, RBM17, RIGI, RRN3, SELENOO, SGMS1, SLC2A6, SLC39A1, SPTBN1, TMEM116, ZNF335, ZNF658

Column: LIO2-9-e70040-s001.pdf-37-TSPAN31
Genes (41): ADAMTS14, ANXA4, ASB13, BCAM, CFAP263, CFAP410, CFD, CIC, CLASP1, CYGB, DGKG, EFHD1, ELMO2, ENDOV, FAM53B, GAS2L1, GGA3, GTPBP6, INKA1, LAMB4, LGI4, LRRC14, NOTCH2, NPHP4, PDE9A, PHKA1, POLR2D, PUDP, SH3BP5L, SLC27A1, SNTA1, SOS2, TPGS1, TRIM3, TXNRD2, WDSUB1, WIPI1, XRCC1, ZBTB46, ZBTB7A, ZNF865

Column: LIO2-9-e70040-s001.pdf-38-QDPR
Genes (43): ACBD5, ADARB1, AGTPBP1, AVPR2, BSN, CD320, CHST7, CSMD2, D2HGDH, DPH7, FAM114A1, FAM185A, FHL1, GAL3ST4, GFER, GMNN, GNG11, GTF2IRD2B, HARS2, HEYL, IGHMBP2, ILKAP, INCENP, ISG15, MAFK, MAP3K11, NOS3, PCDH1, PDCD6, PKDCC, PODNL1, PPP2R5C, PTPN23, PTPRA, SLC25A13, SLC2A4, SLC49A3, STAT6, TRAF2, TSPAN9, ZBTB5, ZNF558, ZNF600

Column: LIO2-9-e70040-s001.pdf-39-CCAR2
Genes (43): ALKBH4, ANK3, BASP1, BICRA, BRD1, COL1A2, DDX24, DGKA, DHRS1, EXOSC7, FLG2, FZD8, GOLM1, GPRC5C, HEATR1, HORMAD1, INO80C, MAFG, MLPH, MT1M, NR2F2, NRROS, PAIP2B, PEAR1, PLPP2, PNPLA2, PRKAR1B, PRPF19, PRX, PSEN1, RDH14, RNF207, RPS19BP1, SAE1, SLC24A2, SMIM7, TMEM25, TMEM42, TNFRSF9, TRIM47, TSPAN15, USP39, ZNF227

Column: LIO2-9-e70040-s001.pdf-40-ERAL1
Genes (43): ABCA3, ABCA5, AIP, CAMK2G, CARNS1, CCN4, CDK2AP2, DOCK5, FAM174A, GHDC, GMPR, HINFP, IP6K2, KALRN, LRRN4CL, MARK3, MMRN2, NEO1, NFKB2, NHERF2, NOVA2, NUMBL, OSTM1, PCDHB2, PCID2, PHPT1, PTPN1, RASIP1, RPL9, STING1, STK10, TET3, TFAP2B, TFB1M, TPCN1, TPRA1, TRIT1, ZBTB17, ZNF318, ZNF581, ZNF687, ZNF805, ZZEF1

Column: LIO2-9-e70040-s001.pdf-41-PRR14L
Genes (41): ACAD10, ACTR1B, ADGRG6, AHCTF1, ALOXE3, ASPN, CCL14, DNAJC2, ETV3, GRK6, HECA, IL18, ITPKB, KANK3, MAGED4, MRC2, MTMR4, NAB2, NAT10, NUDT14, PABIR1, RANBP9, RAPGEF3, RASL12, RNH1, RPS5, RPUSD1, SEMA4C, SIX4, SLC16A14, SNIP1, TMEM168, TRIM59, TRMT112, TTL, TUSC2, UBN2, UPF1, USP38, VAT1, ZNF282

Column: LIO2-9-e70040-s001.pdf-42-AL365205_1
Genes (43): ADCY5, ALAD, ARHGEF26, ARMC8, ASS1, CDC25B, DCAF8, EPB41L1, HECTD1, HEMK2, HIF1A, HOMEZ, ITGA11, MDFI, MTCL1, MTHFD1, NAA10, NCDN, NFYA, PAGR1, PDZD4, PGF, PHF19, PIGH, PNPLA6, PPP4R3A, PRDM16, RAD50, RALGDS, RBM42, RPAIN, SLC29A1, STK11, TATDN2, THBS2, TLCD3A, TRIM73, WDR97, ZFP36L2, ZNF317, ZNF467, ZNF623, ZXDB

Column: LIO2-9-e70040-s001.pdf-43-RBMXL1
Genes (43): ACKR1, AP5B1, ASB7, BCAN, BTAF1, CAMKK2, CERCAM, CLCN7, ELP4, ESAM, EXD3, EXOSC1, FAU, FCHO1, GAB2, GDPD5, GEMIN8, GLIS3, GPIHBP1, HAPLN3, HEBP1, ITGB5, LAMA5, LFNG, LMBR1, NPEPL1, NTHL1, OPA3, PDRG1, PELI3, PEX6, RELN, RFC2, RGL2, RUFY1, SH2D3C, ST6GAL2, TCF25, UNC13D, ZNF205, ZNF276, ZNF530, ZNF852

Column: LIO2-9-e70040-s001.pdf-44-SMYD4
Genes (45): ACP2, ADCY6, ARSD, BDKRB2, C11orf96, CABLES2, CCDC125, CCNL2, COPA, CSF2RB, DHX15, GALNT10, KIF26A, LCNL1, LGALS8, LMOD1, MCC, MRTO4, NPIPA1, NPR1, OGN, PALD1, PCDH12, PIGU, PPIC, RPRD1B, SART1, SCEL, SERPINB6, SHKBP1, SLC37A4, SLC43A3, SMARCD2, SNX18, SPECC1L, SRRD, SRRT, SUPT16H, TELO2, TFEB, TRA2A, TTC39C, ZER1, ZNF526, ZNF628

Column: LIO2-9-e70040-s001.pdf-45-TLE1
Genes (42): ACER2, ADAM12, ADAM15, ARHGEF7, ASL, ATG13, BMP1, CCDC17, CCM2L, CEP85, CHERP, COMMD4, ECE1, FAM120B, HIF1AN, KIF13B, LIMS2, LYSMD2, MAN2C1, MAPKAPK5, MAU2, MCUR1, MGMT, NOXA1, NTPCR, ORAI3, OTUD3, PARP10, PKD1, PPP6R1, PWWP2B, RIC3, RSL1D1, SIRT5, STUM, TNFRSF1B, TYRO3, UTP25, VILL, ZNF397, ZNF469, ZNF837

Column: LIO2-9-e70040-s001.pdf-46-FRMD4B
Genes (44): ACADSB, ALDH16A1, AMOTL2, AP2A2, APTX, CA12, CARMIL1, CHST6, CLEC11A, DDB2, EHBP1L1, EIF2B4, ETS2, FNBP1, FUZ, GIMAP6, GPRASP2, HERC3, KDELR2, KDELR3, KDM6A, LRIG1, LRRC15, MAP2, MEOX1, MOGS, NREP, NUP160, PARD6G, PLEC, PRPF31, RELL1, RHPN1, RRP36, SAFB2, SLC9A6, TANC2, TM7SF3, TMEM63A, TPM4, VAPA, WBP1L, ZNF135, ZNF410

Column: LIO2-9-e70040-s001.pdf-47-HDAC3
Genes (39): AMDHD2, AOC3, ATF6, ATP2A2, C1orf35, CPSF7, CRLF3, CUL9, DEPP1, DUS3L, ENTPD7, GASK1A, HLF, HPS4, INTS9, ISG20L2, JADE2, JAK1, JRK, MAN1B1, MAPK3, MGAT4B, NIT1, NOMO3, OCEL1, P2RX7, PDE2A, R3HCC1, SLC45A4, SUN2, TBC1D10B, TBC1D9B, TJAP1, TMEM245, TPST2, TRABD2B, ZFYVE9, ZNF792, ZNHIT3

Column: LIO2-9-e70040-s001.pdf-48-C5
Genes (45): APLF, BSDC1, C3orf52, CAPS, CASKIN2, CDC42EP4, CLDN5, CXXC1, CYP39A1, DEGS1, DLG2, EGFL7, EPHB4, FIGNL2, GLT8D1, HDAC7, LCMT2, LONRF1, LSR, MALL, MIOS, NCAM1, NCOA6, NIPAL1, NSG1, NSMF, PHACTR4, PIGQ, PITPNM2, PTGIR, PTPN3, SELENBP1, SLMAP, ST6GAL1, STEAP3, STX11, TAOK2, TBX2, TESK2, TPRG1L, TTC31, USP8, WFS1, ZNF446, ZNF784

Column: LIO2-9-e70040-s001.pdf-49-VWF
Genes (44): ABR, ACACB, ANO2, ARAP3, ATG16L2, BCL2, CCND1, CRADD, DLL1, DOCK1, ELP5, FBRS, FBXL3, FOXD3, GAB1, GABBR1, LHX6, LIG3, LTBP3, MATN2, MFHAS1, MPZ, NDRG2, NIF3L1, NKD1, OTUD5, PAXX, PDLIM2, PKN3, PPP2R5B, RBM19, RPS9, SBDS, SETD1A, SLC47A1, SORBS3, SPATA13, STAMBPL1, TSC22D4, TTC21B, VCF1, WDR70, ZNF580, ZPR1

Column: LIO2-9-e70040-s001.pdf-50-ZNF316
Genes (44): ABO, ARHGEF15, CSNK1D, DNAH14, EGLN2, ERI2, FAM43A, FASTKD4, FGD5, FKBP10, FRAT1, GALNT7, GNAO1, LIMCH1, MARCKS, MIIP, NDUFA11, NFIX, OLFML3, P3H1, P3H4, PACS2, PEX11B, POMZP3, PRCD, PTPN18, RASL11A, RCN3, RYR1, SEC24D, SEC61G, SVEP1, TAPBPL, TCHP, TDRD7, TMEM259, TNS1, TSPYL4, UBXN11, VAMP3, VARS1, VPS13A, ZFAND2A, ZNF606

Column: LIO2-9-e70040-s001.pdf-51-NUP188
Genes (45): ACTN4, ATP2B1, BCAR3, BCL9L, BCORL1, CCDC12, CDHR3, CNTNAP3B, CPED1, CRTC1, DIAPH1, DPT, FANCE, FHOD3, GDF7, GIMAP5, GIT1, GOLPH3L, IL16, LAMA1, LIG1, LRRC59, MCAM, MED25, MRNIP, NUP93, NXN, PCDH19, PDCD11, PKD1L1, PLCG2, PRKACA, RASA4, SF3A3, SLC39A7, SLC46A2, SLC49A4, SNCG, TAPT1, TBC1D3E, TINAGL1, TMEM120B, TMEM234, TNS2, ZNF554

Column: LIO2-9-e70040-s001.pdf-52-EEF2K
Genes (38): AGPAT4, ANO1, AQP7, ARRDC2, ATN1, BLMH, BTG1, COPG1, EDEM2, ESYT1, FAM124B, GLT8D2, LCORL, LMTK2, MATCAP2, MCRS1, NFRKB, NR2C2AP, NUB1, PALM, PATZ1, RSAD1, RUNDC1, SEMA3G, SH3GLB2, SHFL, TET2, TMED3, TOM1L2, TSPAN4, TSSC4, TTC12, TUT1, UBAP1L, VASH2, WFDC1, ZBTB18, ZNHIT2

Column: LIO2-9-e70040-s001.pdf-53-PEG13
Genes (10): ARHGEF17, BCAT1, CD300LG, CPT1A, EPC2, GRM2, LMO2, LRRC4B, TGFB3, THADA
